Source: Rummagene, which extracts columns of genes from supplementary tables. Genes are given as human symbols even where the study used another organism, and not in the table's order.

Genes (722): A3GALT2 AAK1 ABAT ABHD12 ABHD2 ABLIM1 ABTB2 ACKR3 ACSS1 ACTN1 ACTN4 ADCY5 ADCY9 ADH7 ADIPOR2 AFDN AFF1 AGFG2 AHDC1 AKAP13 ALDH2 ALDH3A2 ALOX5 ALPK3 AMOTL2 AMY2B ANKRD20A1 ANKRD46 ANLN ANPEP ANXA2 AOPEP AP5S1 AQP1 ARF6 ARFGAP3 ARHGAP12 ARHGAP18 ARHGAP26 ARHGAP28 ARHGEF10L ARHGEF16 ARID3A ARL4D ARRB1 ARRDC4 ASCC1 ASPH ASXL1 ATP1A1 ATP1B1 ATP5MJ ATP8B1 AUH AZIN1 B3GNT2 B4GALT1 B4GALT5 BANF2 BARX2 BCAT1 BCL11A BCL2L1 BCOR BCR BEGAIN BHLHA15 BHLHE40 BMF BMP2 BMP8A BNIP3 BOD1 BRD4 BTG1 C1QTNF9 C1orf116 C2CD4A C3orf52 C6orf62 CA12 CAMKK1 CAPG CAPN2 CASZ1 CCDC107 CCDC3 CCDC66 CCDC85C CCDC88C CCNL1 CCR7 CD44 CD46 CD58 CD9 CDC42BPA CDC42BPG CDC42EP1 CDH1 CEACAM16 CEL CELA2B CELA3A CEP295NL CERK CHD2 CHKA CHMP4B CHRDL1 CHRNA9 CHST3 CIC CISH CITED2 CLCN3 CLDN1 CLIP2 CLMN CLU CLXN CMTM7 CNIH3 CNN3 CNOT12 CNP CNR2 COA1 COBL COG6 COL18A1 COL27A1 COQ8A COX4I2 CPA1 CPEB3 CPEB4 CPN2 CPQ CPSF4L CPVL CRAT CRYBB3 CSF1 CSNK1D CSRNP1 CTBP2 CTPS1 CTRB2 CTRC CWH43 CXCL12 CXCL2 CXXC5 CYB5A CYB5R2 CYFIP1 CYREN CYSTM1 DAB2IP DAGLA DAP DAPK1 DBX1 DEFB1 DEFB115 DGCR2 DHRS12 DHRS2 DHRS3 DIAPH3 DIP2C DLL1 DNAJB12 DNAJB8 DNASE1L3 DNM2 DPM2 DSTN DUSP1 DUSP4 DUSP8 EBAG9 ECE1 EDN1 EDN2 EFEMP1 EGFR EGLN1 EHD4 EIF1 EIF4E3 EIF4EBP1 ELAPOR1 ELF3 ELL ELL2 ELN EML4 EML6 ENG ENSA ENTREP2 EPAS1 EPB41L1 EPB41L4B EQTN ERGIC1 ERN1 ERRFI1 ETS1 ETV5 ETV6 EZR FAM174B FAM20C FAM9C FANCC FANK1 FDFT1 FGF21 FGFR1 FGFR3 FILIP1L FKBP5 FLNB FMNL2 FMOD FNDC3B FNIP2 FOS FOSB FOXC1 FOXJ2 FOXP4 FOXQ1 FRAT2 FRG1 FTH1 FTO FZD5 GADD45G GALNT2 GAREM1 GATA4 GATA6 GCOM1 GDF15 GIT2 GLIS2 GLIS3 GMCL1 GNG12 GPR12 GPR37L1 GPR39 GPRC5C GPSM1 GPT2 GRB10 GRID1 GSE1 GZMB H3-3A HAAO HDAC7 HDHD3 HES1 HEYL HID1 HIF1A HIP1R HIPK2 HNF1B HOMER2 HPCAL1 HPN HSPA1B HSPB1 HSPG2 HUNK IDH2 IER2 IFFO2 IGF1R IGF2R IGFBP2 IGSF5 IL12RB1 IL1R1 IL31 IL6R IMP3 IMPA2 ING1 INHBB INSIG1 INSR IRF1 IRF2BP1 IRF2BP2 IRF2BPL ITGA3 ITGA6 ITGB1 ITPKB ITPR2 ITPRID2 JADE1 JADE2 JAG1 JAK1 JCAD JDP2 JUN KANK4 KBTBD8 KCMF1 KCNK3 KCNK5 KCNMA1 KCTD15 KCTD16 KDM4B KDM6B KHNYN KIAA0513 KIAA1217 KIFC3 KLF13 KLF14 KLF6 KLF9 KMT2E KRT7 KRT80 KSR1 LGALS2 LGALS3 LGR4 LIMD1 LIPH LITAF LMO3 LPIN2 LRIG1 LRMDA LRP5 LRRFIP1 LSM4 LY86 LYL1 LYZ MACF1 MACO1 MAML3 MAN1A2 MAP3K1 MAP3K13 MAP4K3 MAP7D1 MARK3 MAT2A MAX MBNL2 MBP MECOM MEF2D MGAT4A MGAT5 MGME1 MICAL2 MKNK1 MKNK2 MLPH MMP15 MPRIP MRPL33 MRPS23 MRTFB MTHFD1L MTSS2 MTUS1 MUC8 MYH9 MYL9 MYO10 MYO18A MYOF MYOM3 NAA20 NANOS3 NAP1L5 NAT9 NAV2 NBEAL2 NBPF1 NCOR2 NDST1 NEDD4L NEDD9 NEK6 NFE2L3 NFIA NFIB NFIC NFKB1 NIBAN2 NID2 NIN NMUR1 NOP53 NOTCH1 NR1D1 NR4A1 NR5A2 NRARP NTN4 NUAK2 NUFIP1 NUP210 OGDH OPA1 OR1D5 OTOS P2RX4 P4HA2 PABPN1L PACSIN2 PAQR7 PARD6B PARN PARP11 PBOV1 PBX1 PCBD1 PCBP1 PCDH1 PCK2 PDCD4 PDE4DIP PDGFRL PDK4 PDLIM3 PDX1 PELI1 PELI2 PIM3 PITPNC1 PLA2G1B PLEKHA2 PLEKHA7 PLOD2 PLXNA2 PLXNB2 PMVK PNLIP PNLIPRP1 PODXL POFUT2 POLD4 POU5F1 PPARA PPIAL4A PPP1CB PPP1R15B PPP1R18 PPP1R3C PPP2R1B PRDM16 PRKCE PRRC2B PRSS1 PSAT1 PSMA6 PSMD6 PTF1A PTGFRN PTGR3 PTMA PTPN14 PTPN21 PTPRF PTTG2 QRSL1 RAB11B RAB11FIP1 RAB11FIP4 RAB17 RAB20 RAD51B RAI1 RAI14 RALGDS RANBP3 RAP1GAP RAP1GAP2 RAPGEF1 RAPGEF5 RASA3 RASEF RASSF3 RASSF5 RASSF6 RBM38 RBM47 RBPMS RCC1 REEP3 RELL1 RETREG1 RFESD RGS3 RHBDD3 RHOB RHOBTB1 RHOU RIPK4 RLBP1 RNASE7 RNF113B RNF144A RNF157 RNF181 RNF186 ROCK1 ROR1 RPIA RPS27A RPS6KA2 RRBP1 RREB1 RSBN1L RUSC2 RXRA SAMHD1 SCARB1 SCTR SCYL1 SDC1 SDHC SEC14L1 SEL1L SEMA5A SERP2 SERPINA3 SERPINB1 SERTAD1 SETBP1 SFRP5 SGMS1 SH2B3 SH2D4A SH3BP4 SH3PXD2A SHB SHCBP1 SHROOM3 SIK1 SIL1 SLC12A7 SLC16A10 SLC16A12 SLC1A2 SLC22A23 SLC25A15 SLC25A51 SLC30A2 SLC38A11 SLC39A14 SLC44A3 SLC45A1 SLC45A4 SLC6A19 SMAD3 SMAD6 SMAD7 SMIM15 SMIM18 SMIM19 SMIM2 SMURF1 SORBS1 SORBS2 SOX13 SOX9 SP1 SPAG9 SPATA13 SPATA32 SPC24 SPIDR SPIRE1 SPNS2 SPRED2 SPRY1 SRP9 SRSF5 SSPN SSR1 STK24 STK40 STN1 STOM SYCN SYNJ2 TACC1 TAGLN2 TARBP1 TBC1D16 TBC1D22A TBC1D2B TBC1D8 TBL1XR1 TC2N TCF7L2 TCIM TEAD1 TEF TEN1 TESC TFIP11 TGFB3 THRB TIGD2 TIMP2 TK1 TLE3 TM4SF1 TMED10 TMEM125 TMEM131L TMEM132B TMEM163 TMEM17 TMEM181 TMEM242 TMEM245 TMEM253 TMEM51 TMEM63B TMEM98 TMPRSS2 TMSB4X TNFRSF1B TNIK TNS1 TNS3 TOB1 TOMM20 TP53I11 TP53INP1 TP53TG3B TPCN1 TPCN2 TPD52 TPTE TRIB1 TRIM8 TRIT1 TRNP1 TSC22D1 TSC22D3 TSNARE1 TSPAN14 TSPAN15 TTC7A TTLL10 TUBB2A TUBD1 TUBG1 TXN TXN2 TXNDC11 TXNIP TXNRD2 UBC UBE2H UBE2R2 UNC5CL USP44 UTRN VAPA VAV2 VEGFA VIPR2 VLDLR VPS37B VPS8 WDR26 WLS WNK2 WNT7B WWC1 WWP2 XPR1 XYLT1 YPEL2 ZBTB16 ZBTB20 ZBTB38 ZC3H12A ZDHHC7 ZFHX3 ZFP36L1 ZFP36L2 ZFPM1 ZFTRAF1 ZKSCAN1 ZMIZ1 ZMYND8 ZNF217 ZNF33B ZNF595 ZNF608 ZNF618 ZNF704 ZNF706 ZNF750 ZNF771 ZNF787 ZSWIM6
Column: 41467_2022_29551_MOESM10_ESM.xlsx-Sup_Figure3f-List_of_genes_associated_to_human_super_enhancers; 41467_2022_29551_MOESM10_ESM.xlsx-Sup_Figure3g-List_of_genes_associated_to_human_super_enhancers

Paper: PMC9001708
